Gene lists read by software from the paper's tables and supplementary files (Rummagene). Names were converted to human gene symbols, whatever the organism studied; row order is not kept.

Genes (21): ABL1, COL4A2, CPSF3, EFTUD2, FBN1, HNRNPC, LAMB2, LSM2, LTBP1, POLR2A, POLR2D, PPP2CA, RHOT2, RPP38, SDC2, SNRPB, SNRPG, SNU13, TGOLN2, UBE2C, VHL
Column: JCMM-24-13899-s002.docx-4-Gene
Caption: The characteristics of the studies based on the GEO dataset are presented in Table **S1**  Table S1‐S6  Click here for additional data file

Genes (111): ABCE1, ABR, ACAP3, ADCY7, ADD1, AFAP1, ALS2, ANKMY1, ANKRD46, ANP32E, APBB2, ATG7, B3GNT9, BNC2, CDC14A, CDCA7L, CHID1, CLTCL1, CYTH2, DCHS1, DDX6, DICER1, DKK3, DNMBP, DRC8, EPHB2, EPS15L1, FAM110B, FBN1, FEM1B, FER, FNDC3B, GART, GLG1, GTPBP10, HAUS2, IGF1R, IGFBP5, KANK2, KCNJ6, KLF6, LASP1, LIMD1, LMBR1L, LYRM4, MACF1, MAP1B, MAST3, MEF2D, METTL1, MTDH, NAV2, NEDD9, NEK6, NFIC, NIN, NOSTRIN, NTN4, NUFIP2, NUP210, PANK4, PDE5A, PLA2G4A, PLAGL2, PLK3, PODXL, POLR2D, POU2F1, PPP3CA, PRKAA2, PRPF18, PSMA5, PTBP2, RANBP2, RDH10, RFC5, RNF114, RNF213, RREB1, RUFY2, SERPINE1, SH3BP4, SKA1, SNAP29, SPATA13, SPATS2, SRP19, SRP68, STAMBP, STIM2, STT3A, TACC1, TET2, TIPIN, TNFRSF9, TNS1, TPM3, TRAK2, TTLL4, UBE2I, VCPIP1, XPO4, ZBTB20, ZDHHC3, ZFP64, ZMAT3, ZNF248, ZNF264, ZNF418, ZNF619, ZXDC
Column: JCMM-24-13899-s002.docx-5-Gene
Caption: The characteristics of the studies based on the GEO dataset are presented in Table **S1**  Table S1‐S6  Click here for additional data file

Paper: PMC7753873
